Paper: PMC11370482 (part 3 of 10)
Gene lists read by software from the paper's tables and supplementary files (Rummagene). Names were converted to human gene symbols, whatever the organism studied; row order is not kept.

Column: media-2.xlsx-chol-JF570_imputed-Gene; media-2.xlsx-chol-JF570_imputed-label
Genes (2161): A2M, AAAS, AARS1, AARS2, AASS, AATF, ABCE1, ABHD10, ABHD11, ABT1, ACAA1, ACAA2, ACACA, ACAD9, ACADM, ACADSB, ACADVL, ACAT1, ACAT2, ACIN1, ACLY, ACO2, ACOT13, ACOT2, ACOT7, ACOT8, ACOT9, ACOX1, ACP2, ACP6, ACSL1, ACSL3, ACSL4, ACTB, ACTC1, ACTG1, ACTL6A, ACTL7B, ACTN1, ACTN4, ACTR1A, ACTR3, ADAM10, ADAMTS1, ADAR, ADD1, ADD3, ADGRL2, ADNP, ADPGK, AFDN, AFG3L2, AGA, AGK, AGPS, AHCTF1, AHCY, AHCYL1, AHNAK, AHSA1, AIFM1, AIMP2, AK2, AK3, AK4, AKAP1, AKAP12, AKAP17A, AKAP8, AKR1B1, AKR7A2, ALCAM, ALDH18A1, ALDH1B1, ALDH2, ALDH3A2, ALDH5A1, ALDH6A1, ALDH7A1, ALDOA, ALDOC, AMOT, ANAPC1, ANAPC7, ANK3, ANP32A, ANP32B, ANXA2, ANXA5, ANXA6, AP1B1, AP2A1, AP2A2, AP2B1, AP2M1, AP2S1, AP3S1, APEH, APEX1, API5, APMAP, APOO, APP, AQR, ARCN1, ARF3, ARF5, ARG1, ARG2, ARHGEF2, ARID1B, ARID2, ARL6IP1, ARL6IP5, ARL8A, ARL8B, ARMC1, ARMC10, ARPC1A, ARPC2, ARPC3, ARPC4, ARSA, ARSB, ART4, ASAH1, ASNS, ASPH, ATAD1, ATAD2, ATAD3A, ATAD3B, ATIC, ATL2, ATL3, ATP1A1, ATP1B1, ATP1B3, ATP2A2, ATP2B1, ATP5F1A, ATP5F1B, ATP5F1C, ATP5F1E, ATP5IF1, ATP5MF, ATP5PB, ATP5PD, ATP5PO, ATP6AP1, ATP6AP2, ATP6V0A1, ATP6V0D1, ATP6V1A, ATP6V1B2, ATP6V1C1, ATP6V1E1, ATP6V1H, ATPAF1, ATRAID, AURKB, B2M, B3GLCT, BAG2, BAG6, BAK1, BANF1, BAX, BAZ1A, BAZ1B, BAZ2A, BCAM, BCAP31, BCAS2, BCAT2, BCCIP, BCKDHB, BCKDK, BCL2L1, BCL2L13, BCLAF1, BCS1L, BLMH, BMS1, BNIP1, BOP1, BPHL, BPNT2, BPTF, BRD4, BRI3BP, BRIX1, BSG, BTD, BTN2A1, BUB3, BUD31, BYSL, BZW1, C1QBP, C1orf35, C8orf82, CA2, CABP7, CACNG6, CACYBP, CAD, CADM1, CADM4, CALR, CALU, CAMTA2, CAND1, CANX, CAP1, CAPRIN1, CAPZA1, CAPZB, CASK, CAT, CBX1, CBX3, CBX5, CCAR1, CCAR2, CCDC134, CCDC47, CCDC51, CCDC86, CCNB1, CCT2, CCT3, CCT4, CCT5, CCT6A, CCT7, CCT8, CD109, CD151, CD276, CD320, CD46, CD47, CD55, CD59, CD63, CD81, CD9, CD99, CDC123, CDC37, CDC40, CDC42, CDC50A, CDC5L, CDC73, CDCA8, CDH2, CDK1, CDK2AP1, CDK5RAP3, CDK7, CDKN2A, CDO1, CDS2, CEBPZ, CELF1, CELSR2, CENPA, CENPV, CERS2, CFAP20, CFAP69, CFL1, CHAF1A, CHAF1B, CHAMP1, CHCHD3, CHCHD6, CHD3, CHD4, CHDH, CHERP, CHID1, CHORDC1, CHP1, CHRAC1, CHTOP, CISD2, CKAP4, CKB, CKMT1A, CLIC1, CLK2, CLPB, CLPP, CLPTM1, CLPTM1L, CLPX, CLTC, CMAS, CMSS1, CNBP, CNP, CNPY2, CNPY3, CNTN1, COA3, COA7, COIL, COL6A1, COLGALT1, COMT, COPA, COPB1, COPB2, COPG1, COPG2, COPS3, COPS4, COQ6, COQ8A, CORO1C, COX15, COX4I1, COX5A, COX5B, COX6C, COX7C, COXFA4, CPD, CPNE1, CPOX, CPSF1, CPSF2, CPSF3, CPSF4, CPSF6, CPSF7, CPT2, CPVL, CREG1, CRELD2, CRNKL1, CROCC, CROT, CRTAP, CRYZ, CS, CSDE1, CSE1L, CSNK2A1, CSNK2A2, CSNK2B, CSTF1, CSTF2, CSTF3, CTBP2, CTCF, CTDSPL2, CTNNA1, CTNNA2, CTNNB1, CTNNBL1, CTNND1, CTPS1, CTR9, CTSA, CTSB, CTSC, CTSD, CTSH, CTSZ, CUL4B, CUX1, CWC22, CXADR, CYB5A, CYB5R3, CYC1, CYCS, CYRIB, DACH2, DAD1, DAG1, DAP3, DARS1, DARS2, DAZAP1, DBN1, DBT, DCTN1, DCTN2, DCXR, DDB1, DDOST, DDRGK1, DDX1, DDX10, DDX17, DDX18, DDX20, DDX21, DDX23, DDX24, DDX27, DDX31, DDX39A, DDX39B, DDX3X, DDX41, DDX42, DDX46, DDX47, DDX5, DDX50, DDX51, DDX52, DDX54, DDX56, DECR1, DEGS1, DEK, DERL1, DHCR24, DHCR7, DHDDS, DHODH, DHX15, DHX30, DHX36, DHX37, DHX8, DHX9, DIABLO, DIDO1, DIMT1, DIS3, DKC1, DLAT, DLD, DLG1, DLST, DNAJA1, DNAJA2, DNAJA3, DNAJB11, DNAJC10, DNAJC11, DNAJC13, DNAJC19, DNAJC3, DNAJC5, DNASE2, DNM1L, DNTTIP2, DOLPP1, DPAGT1, DPF2, DPM1, DRAP1, DRG1, DSC2, DSG2, DTYMK, DYNC1H1, DYNC1LI1, DYNLL1, EBNA1BP2, EBP, ECE1, ECH1, ECHS1, ECI1, ECI2, ECSIT, EDC4, EDEM3, EEA1, EED, EEF1A1, EEF1A2, EEF1B2, EEF1D, EEF1E1, EEF1G, EEF2, EFNB1, EFTUD2, EHBP1, EI24, EIF1AY, EIF2AK2, EIF2S1, EIF2S2, EIF2S3, EIF3A, EIF3B, EIF3CL, EIF3D, EIF3E, EIF3G, EIF3L, EIF3M, EIF4A1, EIF4A3, EIF4B, EIF4E, EIF4G1, EIF5, EIF5A, EIF5B, EIF6, ELAC2, ELAVL1, ELOC, ELOVL1, ELOVL4, ELOVL5, EMC1, EMC10, EMC2, EMC6, EMC7, EMC8, EMD, EMG1, ENDOG, ENO1, ENPEP, ENPP1, ENPP4, ENTR1, ENY2, EPB41, EPB41L2, EPB41L3, EPHA2, EPHX1, EPRS1, EPS15L1, ERAL1, ERAP1, ERGIC3, ERH, ERLEC1, ERLIN2, ERMP1, ERO1A, ERP29, ERP44, ESD, ESF1, ESYT1, ETF1, ETFA, ETFB, ETFDH, ETHE1, EWSR1, EXOC8, EXOSC1, EXOSC10, EXOSC2, EXOSC3, EXOSC4, EXOSC5, EXOSC6, EXOSC7, EXOSC8, EXOSC9, EZH2, EZR, FAF2, FAHD1, FAHD2B, FAM114A2, FAM162A, FARSB, FASN, FASTKD2, FASTKD4, FBL, FBN2, FCF1, FDFT1, FDPS, FDX1, FDXR, FECH, FEM1B, FEN1, FH, FHL1, FIP1L1, FKBP10, FKBP14, FKBP2, FKBP3, FKBP4, FKBP7, FKBP8, FKBP9, FLAD1, FLNA, FLNB, FLOT1, FLOT2, FMC1, FMR1, FOXK2, FOXRED1, FOXRED2, FREM2, FSTL1, FTH1, FTL, FTO, FTSJ1, FTSJ3, FUBP1, FUBP3, FUCA1, FUCA2, FUNDC2, FUS, FXR1, FYTTD1, G3BP1, G3BP2, G6PD, GAA, GADD45GIP1, GANAB, GAPDH, GAPDHS, GAR1, GART, GATAD2A, GBA1, GCDH, GCN1, GCSH, GDE1, GDI2, GFM1, GFM2, GGH, GHITM, GK, GLA, GLB1, GLDC, GLE1, GLG1, GLMP, GLO1, GLS, GLUD1, GLYR1, GM2A, GNA13, GNAI1, GNAI2, GNAI3, GNAQ, GNAS, GNB1, GNB2, GNB4, GNG12, GNG5, GNL2, GNL3, GNPAT, GNS, GOLGA2, GOLGA3, GOLGA5, GOLGB1, GOLIM4, GOLT1B, GORASP2, GOSR1, GOT1, GOT2, GPD2, GPI, GRHPR, GRN, GRPEL1, GRPEL2, GRSF1, GRWD1, GSPT1, GSR, GSTK1, GSTP1, GTF2H1, GTF2I, GTF3C1, GTF3C2, GTF3C3, GTF3C4, GTF3C5, GTPBP3, GTPBP4, GUF1, GUSB, H1-0, H1-1, H1-10, H1-2, H1-3, H1-4, H2AC11, H2AC21, H2AC4, H2AC7, H2AX, H2AZ1, H2BC11, H2BC12, H2BC26, H3-3A, H3C1, H3C15, H4C1, H6PD, HACD2, HACD3, HACL1, HADH, HADHA, HADHB, HARS1, HASPIN, HAX1, HCCS, HCFC1, HDAC1, HDAC2, HDHD3, HDHD5, HDLBP, HEATR1, HECTD1, HEXA, HEXB, HIBADH, HIBCH, HIGD2A, HINT2, HINT3, HK1, HK2, HLA-A, HLA-B, HLA-C, HM13, HMG20A, HMGA1, HMGB1, HMGN1, HMGN2, HMOX2, HNRNPA0, HNRNPA1, HNRNPA2B1, HNRNPA3, HNRNPAB, HNRNPC, HNRNPD, HNRNPDL, HNRNPF, HNRNPH1, HNRNPH2, HNRNPH3, HNRNPK, HNRNPL, HNRNPM, HNRNPR, HNRNPU, HNRNPUL1, HNRNPUL2, HP1BP3, HPRT1, HRAS, HRNR, HSD17B10, HSD17B11, HSD17B12, HSD17B4, HSDL2, HSP90AA1, HSP90AB1, HSP90B1, HSPA13, HSPA1A, HSPA1L, HSPA4, HSPA4L, HSPA5, HSPA8, HSPA9, HSPD1, HSPE1, HSPH1, HTRA2, HYOU1, IARS1, IARS2, IBA57, IDE, IDH2, IDH3A, IDH3B, IDH3G, IDI1, IGF1R, IGF2BP1, IGF2BP2, IGF2BP3, IGF2R, IGSF3, IK, IKBIP, IL17RA, IL5, IL6ST, ILF2, ILF3, IMMT, IMP3, IMP4, IMPDH2, INA, INCENP, INTS14, INTS3, INTS5, IPO4, IPO5, IPO7, IQGAP1, IRS4, ISG20L2, ISOC1, ISOC2, ITGA1, ITGA2, ITGA5, ITGA6, ITGAV, ITGB1, ITM2B, IWS1, JAGN1, JAM3, JUP, KARS1, KAT7, KATNAL2, KCNAB3, KDM1A, KDM1B, KDM2A, KHDRBS1, KHSRP, KIAA0319L, KIF14, KIF22, KIF5B, KMT2A, KNOP1, KPNA1, KPNA2, KPNA4, KPNA6, KPNB1, KPRP, KRR1, KRT1, KRT10, KRT16, KRT2, KRT5, KRT6C, KRT9, KTN1, LACTB2, LAMB1, LAMB2, LAMC1, LAMP1, LAMP2, LAMTOR1, LAP3, LARP1, LARP4, LARP7, LARS1, LARS2, LAS1L, LBR, LDHA, LDHB, LDLR, LEMD2, LETM1, LGALS3BP, LGMN, LIG3, LIMA1, LIN7C, LIPA, LLPH, LMAN1, LMAN2, LMBRD1, LMNA, LMNB1, LMNB2, LNPK, LOC102724594, LONP1, LONP2, LPCAT1, LRP1, LRPAP1, LRPPRC, LRRC1, LRRC59, LSG1, LSM4, LSS, LTA4H, LUC7L2, LUC7L3, LYAR, LYPLA1, LYRM7, MACROD1, MACROH2A1, MACROH2A2, MAGOH, MAIP1, MAK16, MAN2B1, MAN2B2, MANBAL, MARCKS, MARCKSL1, MAT2A, MATR3, MAZ, MBD3, MBLAC2, MBOAT7, MCAM, MCAT, MCCC1, MCCC2, MCM2, MCM3, MCM4, MCM5, MCM6, MCM7, MDC1, MDH1, MDH2, MDN1, ME2, MED24, MELTF, METAP1, MFGE8, MFN1, MFN2, MGME1, MGST3, MIA3, MICU2, MIF, MINPP1, MIPEP, MKI67, MLEC, MMAB, MMGT1, MMUT, MOB4, MOGS, MOV10, MOXD1, MPC1, MPC2, MPG, MPHOSPH10, MPHOSPH8, MPP1, MPP2, MPP7, MPRIP, MPST, MPV17, MPZL1, MRC2, MRE11, MRM3, MRPL1, MRPL10, MRPL11, MRPL12, MRPL13, MRPL14, MRPL15, MRPL16, MRPL17, MRPL18, MRPL19, MRPL2, MRPL20, MRPL21, MRPL22, MRPL23, MRPL24, MRPL27, MRPL28, MRPL3, MRPL33, MRPL35, MRPL37, MRPL38, MRPL39, MRPL4, MRPL41, MRPL43, MRPL44, MRPL45, MRPL46, MRPL47, MRPL48, MRPL49, MRPL50, MRPL51, MRPL53, MRPL58, MRPL9, MRPS10, MRPS11, MRPS12, MRPS14, MRPS15, MRPS16, MRPS17, MRPS18A, MRPS2, MRPS21, MRPS22, MRPS23, MRPS24, MRPS26, MRPS27, MRPS28, MRPS30, MRPS31, MRPS34, MRPS35, MRPS5, MRPS6, MRPS7, MRPS9, MRRF, MRTO4, MSH2, MSN, MTA1, MTA2, MTCH1, MTCH2, MTDH, MTF2, MTG1, MTHFD1, MTHFD1L, MTHFD2, MTIF2, MTPAP, MTREX, MTX1, MTX2, MYBBP1A, MYDGF, MYEF2, MYH10, MYH9, MYL6, MYO1B, MYO1C, NADK2, NAGLU, NAP1L1, NAP1L4, NAPA, NAPG, NARS1, NARS2, NAT10, NAXE, NBAS, NBN, NCAM1, NCAPG, NCBP1, NCLN, NCOA5, NCR3LG1, NCSTN, NDRG3, NDUFA10, NDUFA13, NDUFA2, NDUFA5, NDUFA7, NDUFA8, NDUFA9, NDUFAF1, NDUFAF2, NDUFAF4, NDUFB10, NDUFB11, NDUFB4, NDUFB5, NDUFB6, NDUFB7, NDUFB9, NDUFC2, NDUFS1, NDUFS2, NDUFS3, NDUFS6, NDUFS7, NDUFS8, NDUFV1, NDUFV2, NECTIN2, NEFM, NENF, NEO1, NEU1, NGDN, NHERF2, NHP2, NID1, NIFK, NIP7, NIPBL, NIPSNAP1, NIPSNAP2, NIPSNAP3A, NISCH, NKAP, NKRF, NLN, NME1, NME2, NME3, NNT, NOC2L, NOC3L, NOC4L, NOL10, NOL11, NOL6, NOL7, NOL9, NOLC1, NOM1, NOMO2, NONO, NOP10, NOP14, NOP16, NOP2, NOP53, NOP56, NOP58, NOP9, NOTCH2, NPC1, NPC2, NPEPPS, NPLOC4, NPM1, NPM3, NPTN, NRAS, NRCAM, NSA2, NSD2, NSDHL, NSF, NSUN2, NT5C3A, NT5DC2, NT5DC3, NTHL1, NTMT1, NTPCR, NUBPL, NUCB1, NUCB2, NUCLEOLIN, NUDT19, NUDT21, NUMA1, NUP107, NUP133, NUP153, NUP155, NUP160, NUP188, NUP205, NUP210, NUP214, NUP35, NUP37, NUP43, NUP50, NUP54, NUP58, NUP62, NUP85, NUP88, NUP93, NUP98, NVL, NXF1, NXT2, NYNRIN, OAT, OCIAD1, ODR4, OGDH, OGFOD3, OGT, OLA1, OPA1, ORC3, ORMDL3, OS9, OSBP, OSBPL11, OSBPL9, OSTC, OXCT1, P3H1, P3H3, P3H4, P4HA1, P4HA2, P4HB, PA2G4, PABPC1, PABPC4, PABPN1, PAF1, PAFAH1B3, PAICS, PAK1IP1, PALLD, PAM16, PARN, PARP1, PATJ, PBRM1, PC, PCBP1, PCBP2, PCBP3, PCCA, PCDH7, PCDH9, PCID2, PCK2, PCNA, PCYOX1, PCYOX1L, PDCD11, PDCD2L, PDCD6IP, PDE12, PDHA1, PDHB, PDHX, PDIA3, PDIA4, PDIA5, PDIA6, PDK3, PDPR, PDS5A, PDS5B, PEBP1, PES1, PEX14, PFAS, PFN1, PGAM1, PGAM5, PGD, PGK1, PGM2, PGRMC1, PGRMC2, PHB1, PHB2, PHF14, PHF2, PHF3, PHF5A, PHF6, PHGDH, PHIP, PHRF1, PI4K2A, PICALM, PIGK, PIGS, PIGT, PIGU, PIP4P1, PITRM1, PKM, PLA2G15, PLBD2, PLD3, PLEC, PLOD1, PLOD2, PLOD3, PLP2, PLRG1, PLS3, PLXNA1, PLXNB2, PMPCA, PMPCB, PNN, PNO1, PNP, PNPT1, PODXL, PODXL2, POFUT1, POFUT2, POFUT4, POGLUT2, POGLUT3, POGZ, POLDIP2, POLDIP3, POLR1A, POLR1B, POLR1C, POLR1E, POLR1G, POLR2B, POLR2C, POLR2L, POLR3A, POLRMT, POMK, PON2, POTEE, PPA1, PPA2, PPAN, PPHLN1, PPIA, PPIB, PPIC, PPIE, PPIF, PPIG, PPIH, PPIL1, PPIL3, PPIL4, PPOX, PPP1CA, PPP1CB, PPP1CC, PPP1R10, PPP1R7, PPP2CB, PPP2R1A, PPP2R2B, PPT1, PPT2, PPWD1, PQBP1, PRADC1, PRAF2, PRCP, PRDX1, PRDX2, PRDX3, PRDX4, PRDX5, PRDX6, PRIM2, PRKAR1A, PRKAR2A, PRKCSH, PRKDC, PRMT1, PRMT5, PRNP, PROCR, PRORP, PRP4K, PRPF19, PRPF3, PRPF31, PRPF38A, PRPF4, PRPF40A, PRPF6, PRPF8, PRPS1, PRXL2A, PSAP, PSAT1, PSIP1, PSMA1, PSMA2, PSMA3, PSMA4, PSMA6, PSMA7, PSMB1, PSMB2, PSMB6, PSMC1, PSMC2, PSMC3, PSMC4, PSMD1, PSMD11, PSMD13, PSMD14, PSMD2, PSMD3, PSMD6, PSMD7, PSMD8, PSME2, PSPC1, PTBP1, PTBP2, PTBP3, PTCD1, PTCD3, PTGES2, PTGES3, PTGFRN, PTK7, PTPN1, PTPRF, PTPRK, PTRH1, PTRH2, PUF60, PUM3, PVR, PWP1, PWP2, PXDN, PYCR1, PYCR2, PYGL, QKI, QRSL1, RAB10, RAB11B, RAB13, RAB14, RAB18, RAB1A, RAB1B, RAB21, RAB2A, RAB33B, RAB35, RAB5A, RAB5B, RAB5C, RAB7A, RAB8A, RAB8B, RAB9A, RABL3, RAC1, RACGAP1, RACK1, RAD21, RAD50, RAE1, RAI14, RALA, RALY, RALYL, RAN, RANBP1, RANBP2, RANBP6, RANGAP1, RAP1A, RAP1B, RAP1GDS1, RAP2B, RAP2C, RARS1, RARS2, RBBP4, RBBP5, RBBP6, RBM10, RBM12B, RBM14, RBM15, RBM17, RBM19, RBM22, RBM25, RBM26, RBM27, RBM28, RBM3, RBM34, RBM39, RBM4, RBM42, RBM45, RBM5, RBM8A, RBMX, RBMX2, RCC1, RCC2, RCL1, RCN1, RCN2, RDH11, RDH13, RDX, RECQL5, REEP5, REEP6, REPS1, RESF1, REXO4, RFC1, RFC2, RFC3, RFC4, RFC5, RHOA, RHOG, RHOT2, RIF1, RINT1, RMDN1, RMDN3, RNASET2, RNF13, RNF167, RNF2, RNH1, RNMT, RNPS1, RO60, RP2, RPA1, RPF1, RPF2, RPL10, RPL10A, RPL11, RPL12, RPL13, RPL13A, RPL14, RPL15, RPL17, RPL18, RPL18A, RPL19, RPL21, RPL22, RPL23, RPL23A, RPL24, RPL26, RPL27, RPL27A, RPL28, RPL29, RPL3, RPL30, RPL31, RPL32, RPL34, RPL35, RPL35A, RPL36, RPL36AL, RPL37, RPL37A, RPL38, RPL39, RPL4, RPL5, RPL6, RPL7, RPL7A, RPL8, RPL9, RPLP0, RPLP1, RPLP2, RPN1, RPN2, RPP14, RPRD1B, RPRD2, RPS10, RPS11, RPS12, RPS13, RPS14, RPS15, RPS15A, RPS16, RPS17, RPS18, RPS19, RPS2, RPS20, RPS23, RPS24, RPS25, RPS26, RPS27, RPS27A, RPS28, RPS29, RPS3, RPS3A, RPS4X, RPS5, RPS6, RPS7, RPS8, RPS9, RPSA, RRAGB, RRAGC, RRAS2, RRBP1, RRP1, RRP12, RRP15, RRP1B, RRP7A, RRP8, RRP9, RRS1, RSF1, RSL1D1, RSL24D1, RTCB, RTN3, RTN4, RTRAF, RUVBL1, RUVBL2, SACM1L, SAE1, SAFB, SAFB2, SAMM50, SAR1A, SARNP, SARS2, SART1, SC5D, SCAF1, SCAF11, SCAF4, SCAMP1, SCAMP2, SCAMP3, SCARB1, SCARB2, SCCPDH, SCD, SCFD1, SCFD2, SCML2, SCO1, SCO2, SCP2, SCRIB, SDAD1, SDCBP, SDF2, SDF2L1, SDF4, SDHA, SDHB, SDR39U1, SEC11A, SEC13, SEC23A, SEC24A, SEC24B, SEC61A1, SEC61B, SEC61G, SEC62, SEH1L, SEL1L, SELENOI, SELENOK, SENP3, SERBP1, SERPINH1, SET, SF1, SF3A1, SF3A2, SF3A3, SF3B1, SF3B2, SF3B3, SF3B4, SF3B6, SFPQ, SFSWAP, SFXN1, SGF29, SGSH, SHMT2, SHPRH, SIAE, SIGMAR1, SIL1, SIN3A, SKP1, SLC16A1, SLC1A3, SLC1A5, SLC25A1, SLC25A10, SLC25A11, SLC25A12, SLC25A13, SLC25A22, SLC25A24, SLC25A3, SLC25A4, SLC25A5, SLC25A6, SLC29A1, SLC2A1, SLC30A1, SLC35F6, SLC38A1, SLC38A2, SLC39A10, SLC39A14, SLC39A7, SLC3A2, SLC44A1, SLC52A2, SLC75A1, SLC7A1, SLC7A5, SLIRP, SLIT2, SLITRK5, SLTM, SMARCA1, SMARCA4, SMARCA5, SMARCB1, SMARCC1, SMARCC2, SMARCD2, SMARCE1, SMC1A, SMC1B, SMC3, SMCHD1, SMPDL3B, SMU1, SNAP23, SNAP29, SND1, SNRNP200, SNRNP40, SNRNP70, SNRPA, SNRPA1, SNRPB, SNRPB2, SNRPC, SNRPD1, SNRPD2, SNRPD3, SNRPE, SNRPF, SNRPG, SNTB2, SNU13, SNW1, SNX2, SOAT1, SOD1, SOD2, SON, SPCS2, SPCS3, SPEN, SPNS1, SPOUT1, SPPL2A, SPTA1, SPTAN1, SPTBN1, SPTBN2, SRBD1, SRCAP, SREK1, SRM, SRP14, SRP54, SRP68, SRP72, SRP9, SRPRA, SRPRB, SRRM1, SRRM2, SRRT, SRSF1, SRSF10, SRSF11, SRSF2, SRSF3, SRSF4, SRSF5, SRSF6, SRSF7, SRSF9, SSB, SSBP1, SSR1, SSR3, SSR4, SSRP1, ST13, STAG1, STAG2, STAT5A, STAU1, STEEP1, STIM1, STIP1, STK11IP, STK26, STMN1, STOM, STOML2, STRBP, STT3A, STUB1, STX12, STX17, STX4, STX7, STX8, STXBP2, STXBP3, SUCLA2, SUCLG1, SUCLG2, SUGP2, SUMF2, SUMO1, SUMO2, SUN2, SUOX, SUPT16H, SUPT5H, SUPT6H, SUPV3L1, SURF4, SURF6, SUSD5, SUZ12, SYMPK, SYNCRIP, SYNJ2BP, TACO1, TAF15, TAF5, TAF6, TAGLN2, TALDO1, TAMM41, TARDBP, TARS1, TARS2, TASOR, TBL3, TCERG1, TCOF1, TCP1, TCTN3, TDRKH, TECR, TEX10, TFAM, TFB1M, TFIP11, TFRC, THOC1, THOC2, THOC5, THOC6, THOP1, THRAP3, TIAL1, TIMCC, TIMM10, TIMM10B, TIMM17B, TIMM23, TIMM44, TIMM50, TIMM8A, TIMMDC1, TJP1, TKT, TLN1, TM2D1, TM9SF3, TMED1, TMED10, TMED2, TMED3, TMED4, TMED5, TMED7, TMED9, TMEM109, TMEM123, TMEM167A, TMEM205, TMEM245, TMEM33, TMEM43, TMEM65, TMEM9, TMF1, TMPO, TMX1, TMX2, TMX3, TNC, TNPO1, TNPO3, TOLLIP, TOM1, TOMM20, TOMM22, TOMM40, TOMM70, TOP1, TOP2A, TOP2B, TOR1A, TOR1AIP1, TOR1AIP2, TOR2A, TOR3A, TP53, TP53BP1, TPBG, TPD52L2, TPI1, TPM4, TPP1, TPR, TPT1, TPX2, TRA2A, TRA2B, TRAP1, TRIM27, TRIM28, TRIM4, TRIP11, TRIP12, TRMT1, TRMT10C, TRMT1L, TRMU, TRNT1, TSFM, TSN, TSPAN3, TSPAN6, TSPAN7, TSPO, TSPYL1, TSR1, TST, TTC17, TTLL12, TTYH3, TUBA1B, TUBB, TUBB4B, TWSG1, TXN, TXNDC12, TXNDC15, TXNDC16, TXNDC17, TXNDC5, TXNRD2, TYSND1, U2AF2, U2SURP, UBA1, UBAP2L, UBE2G2, UBE2I, UBE2M, UBE2N, UBE4A, UBQLN4, UBTF, UBXN4, UFL1, UFSP2, UGGT1, UHRF1, UPF1, UQCC2, UQCR10, UQCRB, UQCRC1, UQCRC2, UQCRFS1, UQCRH, UQCRQ, URB1, UROD, USO1, USP14, USP39, USP5, USP7, UTP14A, UTP15, UTP18, UTP20, UTP3, UTP4, UTP6, UTRN, VAMP3, VAMP7, VAPA, VAPB, VAT1, VCL, VCP, VDAC1, VDAC2, VDAC3, VIM, VIRMA, VKORC1, VMA22, VPS35, VRK1, VRK3, WARS1, WDR1, WDR12, WDR18, WDR3, WDR33, WDR36, WDR43, WDR46, WDR5, WDR74, WDR75, WDR82, WIZ, XAB2, XPC, XPNPEP3, XPO1, XPO5, XRCC1, XRCC5, XRCC6, XRN2, YARS2, YBX1, YEATS4, YES1, YIPF5, YLPM1, YME1L1, YTHDC1, YTHDF2, YWHAB, YWHAE, YWHAG, YWHAH, YWHAZ, ZC3H11A, ZC3H13, ZC3H14, ZC3H18, ZC3H4, ZC3HAV1, ZFR, ZHX2, ZMPSTE24, ZMYM4, ZNF24, ZNF280C, ZNF281, ZNF326, ZNF512, ZNF638, ZNF644, ZNFX1, ZW10
